Paper: PMC10115869
Gene lists read by software from the paper's tables and supplementary files (Rummagene). Names were converted to human gene symbols, whatever the organism studied; row order is not kept.

Column: 41598_2023_Article_33327.nxml--Rejected_features_Ensembl_Gene_Id; 41598_2023_Article_33327.nxml--Gene_names_of_rejected_features
Caption: The boruta provided **3**  List of rejected, tentative and confirmed features selected through boruta algorithmCLDN1INHBACOL11A1ETV4OTOP2WNT2ESM1CDH3KRT80C6orf223BEST4CA7CPNE7TRIB3AJUBAMDFISALL4SLC6A6MTHFD1LTMEM72GLP2RCADM3PKIBCA2GUCA2AMAMDC2CHP2CA1CLEC3BVSTM2ASCGNBMP3SLC39A10
Genes (93): ADCY5, SLC6A19, EPB41L3, PDX1, NEBL, RNF152, ATP11A, CCNP, SLC13A3, SULT2B1, AQP8, MAD2L1, CEP72, KRT6B, SCD, NAALADL1, EXO1, MMP1, CIMIP2C, KLK6, CXCL1, TESC, PSAT1, MLXIPL, RNF183, CITED2, KRT7, ASCL2, HS6ST2, S100A11, SP5, MYC, KRT23, WT1, WDR72, CFD, TRANK1, MFAP2, TLX1, TRPM6, TNS4, SULT1A2, TFAP2A, GRIN2B, ABCG2, VWA2, TP53INP2, DPEP1, PMAIP1, MYEOV, MUC5AC, CELSR3, SIM2, TACSTD2, CLDN2, CST2, SCNN1B, SLC26A2, ITM2C, DSC3, HRCT1, OTX1, FOSL1, SLC2A1, SH3TC2, EVA1A, SLC7A11, MYBL2, CDK1, CXCL3, SECTM1, SLCO1B3, CHI3L1, SST, EPHX4, COMP, AZGP1, KLK10, DUSP4, PHLDA1, CXCL2, LYPD8, GPR143, TMEM97, BMP7, CXCL11, GAD1, TRIM29, FANCB, EDIL3, STC2, KCNH8, RAD54B

Column: 41598_2023_Article_33327.nxml--Tentative_features_Ensembl_Gene_Id; 41598_2023_Article_33327.nxml--Gene_names_of_tentative_features
Genes (43): CST1, GTF2IRD1, PRSS22, LRRN2, SPTBN2, CTHRC1, LARGE2, EGFL6, SLC51B, MACC1, ABI3BP, PDE9A, CXCL8, CBX2, CLDN23, MMP11, SEMA6D, TRIP13, NOTUM, CGREF1, ALPI, SLC7A5, SMPDL3A, GUCA2B, C1orf115, MMP7, FAM107A, LRP8, EDN3, ECT2, CEMIP, AKAP19, SLC4A11, SLCO4A1, LEMD1, PPM1H, MET, KIAA1549, USP2, FOXQ1, GLIPR2, TEAD4, ATG9B

Column: 41598_2023_Article_33327.nxml--Confirmed_features_Ensembl_Gene_Id; 41598_2023_Article_33327.nxml--Gene_names_of_confirmed_features
Genes (32): SLC6A6, CADM3, ESM1, GUCA2A, CA2, CPNE7, ETV4, BMP3, PKIB, MDFI, SCGN, SLC39A10, MTHFD1L, VSTM2A, KRT80, CDH3, CLEC3B, WNT2, BEST4, SALL4, MAMDC2, AJUBA, CA1, CHP2, COL11A1, TRIB3, GLP2R, CA7, TMEM72, OTOP2, CLDN1, INHBA
